Source: Rummagene, which extracts columns of genes from supplementary tables. Genes are given as human symbols even where the study used another organism, and not in the table's order.

Genes (2212): AAAS, AACS, AAK1, AAMDC, AARS1, AARSD1, AASDHPPT, AASS, ABCB7, ABCD3, ABCE1, ABCF1, ABCF2, ABR, ACAA2, ACACA, ACAD8, ACAD9, ACADM, ACADVL, ACAP2, ACAT1, ACAT2, ACBD3, ACBD5, ACIN1, ACLY, ACO1, ACO2, ACOT13, ACOT7, ACOT9, ACP1, ACSL3, ACSL4, ACSS2, ACTN1, ACTN4, ACTR1A, ACTR1B, ACTR2, ACTR3, ADAR, ADD1, ADH5, ADK, ADNP, ADPRS, ADRM1, ADSL, ADSS2, AFAP1, AFDN, AFG2A, AFG3L2, AGFG1, AGK, AGPS, AHCTF1, AHCY, AHNAK, AHNAK2, AHR, AHSA1, AIDA, AIFM1, AIMP1, AIMP2, AIP, AK1, AK2, AKAP8, AKAP8L, AKR1B1, AKR7A2, ALDH16A1, ALDH18A1, ALDH1B1, ALDH2, ALDH3A2, ALDH6A1, ALDH7A1, ALDH9A1, ALDOA, ALDOC, ALG1, AMPD2, ANAPC7, ANKFY1, ANKHD1, ANKLE2, ANKMY2, ANKRD50, ANLN, ANO10, ANP32A, ANP32B, ANP32E, ANTXR2, ANXA1, ANXA11, ANXA3, ANXA4, ANXA5, ANXA6, ANXA7, AP1B1, AP1G1, AP1M1, AP2A1, AP2A2, AP2B1, AP2M1, AP3B1, AP3D1, AP3M1, APEH, APEX1, API5, APMAP, APRT, ARAP1, ARCN1, ARF4, ARF6, ARFGAP1, ARFGAP3, ARFGEF2, ARFIP1, ARFIP2, ARGLU1, ARHGAP1, ARHGAP10, ARHGAP12, ARHGAP18, ARHGAP29, ARHGAP35, ARHGAP5, ARHGDIA, ARHGDIB, ARHGEF1, ARHGEF12, ARHGEF18, ARHGEF2, ARHGEF28, ARID1A, ARL2, ARL3, ARL6IP1, ARL6IP4, ARMC6, ARMCX2, ARMCX3, ARMH3, ARPC1A, ARPC1B, ARPC2, ARPC4, ARPC5, ASAP1, ASAP2, ASCC1, ASNS, ASPSCR1, ATAD1, ATAD2, ATAD3A, ATAD3B, ATIC, ATL3, ATOX1, ATP12A, ATP1A1, ATP1B1, ATP2A2, ATP2B1, ATP5F1A, ATP5F1C, ATP5PB, ATP5PD, ATP5PO, ATP6V1A, ATP6V1B2, ATP6V1C1, ATP6V1E1, ATXN10, ATXN2, ATXN2L, AUP1, AXL, BAG2, BAG3, BAG5, BAG6, BAIAP2, BANF1, BAZ1A, BAZ1B, BCAP31, BCAR1, BCAR3, BCAT2, BCL10, BCL2L1, BCL9L, BCLAF1, BDH2, BICD2, BIN1, BLMH, BLVRA, BMS1, BOD1L1, BOLA2, BOP1, BPNT1, BRAT1, BRIX1, BROX, BSG, BSN, BUB1B, BUB3, BZW1, BZW2, C11orf68, C11orf98, C1QBP, C1orf35, C2CD5, CAB39, CACYBP, CAD, CALCOCO2, CALD1, CALR, CAMK2D, CAMSAP2, CAND1, CANX, CAP1, CAP2, CAPG, CAPN1, CAPN2, CAPNS1, CAPRIN1, CAPZA1, CAPZB, CARM1, CARS1, CASK, CASP8, CAST, CAT, CAV1, CAVIN2, CBFB, CBL, CBR1, CBX1, CBX3, CBX5, CC2D1A, CCAR1, CCAR2, CCDC22, CCDC6, CCDC88A, CCDC9B, CCN1, CCNA2, CCNB1, CCT2, CCT3, CCT4, CCT5, CCT6A, CCT7, CCT8, CD151, CD2AP, CD44, CD47, CDC20, CDC27, CDC37, CDC42, CDC42BPB, CDC50A, CDC5L, CDC73, CDCA2, CDCP1, CDK1, CDK13, CDK5, CDK7, CDK9, CDKN2AIP, CDO1, CDYL, CEBPZ, CELF1, CENPB, CENPF, CEP170, CEP55, CEP97, CERS2, CFAP20, CFL1, CFL2, CGAS, CHAMP1, CHCHD3, CHD1, CHD2, CHD3, CHD4, CHM, CHML, CHMP2B, CHMP5, CHMP7, CIP2A, CIT, CKAP4, CKAP5, CKB, CLASP1, CLASP2, CLCC1, CLIC1, CLIC4, CLIP1, CLPB, CLPTM1, CLPX, CLTA, CLTB, CLTC, CLUH, CMAS, CMSS1, CMTR1, CNBP, CNDP2, CNN2, CNN3, CNOT1, CNOT12, CNOT2, CNOT3, CNP, COG6, COLGALT1, COMT, COPA, COPB1, COPB2, COPE, COPG1, COPG2, COPS2, COPS3, COPS4, COPS7A, COPS8, COPZ1, CORO1B, CORO1C, CORO7, COTL1, COX5A, COX5B, COX7C, COXFA4, CPD, CPNE1, CPNE3, CPOX, CPSF2, CPSF3, CPSF6, CPSF7, CRABP2, CRTAP, CRYZ, CS, CSDE1, CSE1L, CSK, CSNK1A1, CSRP1, CSTB, CSTF1, CSTF2, CSTF3, CTBP1, CTBP2, CTNNA1, CTNNB1, CTNND1, CTPS1, CTR9, CTSA, CTSB, CTSD, CTSZ, CTTN, CTTNBP2NL, CUL1, CUL2, CUL3, CUL4B, CUL5, CUTA, CWC15, CYB5R1, CYB5R3, CYFIP1, CYP51A1, CYRIB, DAD1, DAPK3, DARS1, DARS2, DAZAP1, DBN1, DBNL, DCD, DCPS, DCTD, DCTN1, DCTN2, DCTN3, DCTN4, DCXR, DDAH1, DDAH2, DDB1, DDOST, DDX1, DDX10, DDX17, DDX18, DDX20, DDX21, DDX23, DDX24, DDX39A, DDX39B, DDX42, DDX46, DDX5, DDX50, DDX54, DDX6, DECR1, DEK, DENR, DERA, DHCR24, DHCR7, DHX15, DHX16, DHX29, DHX30, DHX36, DHX8, DHX9, DIAPH1, DIAPH3, DIDO1, DIMT1, DIP2B, DIS3, DKC1, DLAT, DLD, DLG1, DLGAP5, DLST, DNAAF10, DNAAF5, DNAJA1, DNAJB1, DNAJB6, DNAJC13, DNAJC7, DNAJC9, DNM1L, DNM2, DNMBP, DNMT1, DNTTIP2, DOCK5, DOCK7, DPP3, DPP9, DPYD, DPYSL2, DR1, DRG1, DRG2, DSG2, DSP, DST, DSTN, DTD1, DTYMK, DUSP3, DUSP4, DUT, DVL2, DYNC1H1, DYNC1I2, DYNC1LI1, DYNC1LI2, DYSF, EBNA1BP2, ECE1, ECH1, ECHS1, ECI1, ECI2, ECPAS, ECSIT, ECT2, EDC3, EDC4, EEA1, EEF1B2, EEF1D, EEF1G, EEF2, EFHD2, EFTUD2, EGFR, EHD1, EHD2, EHD4, EIF2A, EIF2AK2, EIF2B1, EIF2B3, EIF2B4, EIF2B5, EIF2D, EIF2S1, EIF2S2, EIF3A, EIF3B, EIF3D, EIF3E, EIF3F, EIF3G, EIF3H, EIF3I, EIF3J, EIF3K, EIF3L, EIF3M, EIF4A1, EIF4A2, EIF4A3, EIF4B, EIF4G1, EIF4G2, EIF4H, EIF5B, EIF6, ELAC2, ELAVL1, ELMO2, ELOB, ELOC, ELP1, ELP2, EMC1, EML2, EML4, ENO1, ENO2, ENOPH1, ENPP1, EP400, EPB41L2, EPHA2, EPHX1, EPRS1, EPS15, EPS15L1, EPS8, EPS8L2, ERAP1, ERBIN, ERCC6L, ERH, ERLIN1, ERLIN2, ERO1A, ERP29, ERP44, ESAM, ESD, ESYT1, ESYT2, ETF1, ETFA, ETFB, ETHE1, EWSR1, EXOC1, EXOC2, EXOC5, EXOC6B, EXOC7, EXOSC10, EXOSC2, EXOSC5, EXOSC6, EXOSC7, EXOSC8, EXOSC9, EZR, FABP5, FADS2, FAF1, FAF2, FAM120A, FAM3C, FAM91A1, FAR1, FARSA, FARSB, FASN, FASTKD2, FASTKD4, FBL, FBRSL1, FCHO2, FDPS, FEN1, FERMT2, FH, FHIP2A, FHL2, FIP1L1, FKBP1A, FKBP4, FKBP8, FLII, FLNA, FLNB, FLNC, FLOT1, FMNL1, FMR1, FN1, FNDC3B, FOXK1, FRG1, FRYL, FSCN1, FTO, FTSJ3, FUBP1, FUBP3, FUS, FXR1, FXR2, G3BP1, G3BP2, G6PD, GALE, GALK1, GANAB, GAPDH, GAPVD1, GART, GATAD2A, GBA1, GBE1, GBF1, GBP1, GCLC, GCLM, GCN1, GDI1, GDI2, GEMIN4, GEMIN5, GET3, GFM1, GFPT1, GFUS, GGCT, GHITM, GIGYF2, GIPC1, GLB1, GLG1, GLMN, GLO1, GLOD4, GLRX, GLRX3, GLS, GLTP, GLYR1, GMDS, GMFB, GMPPB, GMPR2, GMPS, GNA13, GNAI2, GNAS, GNB2, GNB4, GNE, GNG12, GNL1, GNL3, GNL3L, GNPDA1, GNS, GOLGA2, GOLGA3, GOLGA4, GORASP2, GOT1, GOT2, GPAA1, GPATCH8, GPD2, GPHN, GPI, GPKOW, GPRC5A, GPS1, GPX1, GRB2, GRHPR, GRPEL1, GRSF1, GRWD1, GSDMD, GSDME, GSK3B, GSR, GSS, GSTM3, GSTO1, GSTP1, GSTZ1, GTF2F1, GTF2F2, GTF2I, GTF3C4, GTPBP4, GTSE1, GYS1, H3-3A, H4C1, H6PD, HACL2, HADH, HADHA, HADHB, HARS1, HAT1, HBS1L, HCFC1, HDAC1, HDAC2, HDGF, HDGFL2, HDLBP, HEATR1, HEATR3, HEBP1, HECTD1, HERC4, HEXA, HEXB, HEXIM1, HGS, HINT1, HIP1R, HK1, HK2, HLA-A, HLA-G, HM13, HMGB2, HMGB3, HMGCS1, HMOX2, HNRNPA0, HNRNPA2B1, HNRNPA3, HNRNPAB, HNRNPC, HNRNPD, HNRNPDL, HNRNPF, HNRNPH1, HNRNPH2, HNRNPH3, HNRNPK, HNRNPL, HNRNPLL, HNRNPM, HNRNPR, HNRNPU, HNRNPUL1, HNRNPUL2, HP1BP3, HPRT1, HSD17B10, HSD17B11, HSD17B12, HSD17B4, HSDL1, HSDL2, HSP90AA1, HSP90AB1, HSP90B1, HSPA13, HSPA4, HSPA4L, HSPA5, HSPA8, HSPA9, HSPB1, HSPBP1, HSPD1, HSPH1, HTATSF1, HUWE1, HYI, HYOU1, IARS1, IARS2, IDE, IDH1, IDH2, IDH3A, IDH3B, IDI1, IFI16, IFIT2, IFIT3, IFIT5, IGBP1, IGF2BP3, IGF2R, IK, IKBKB, IKBKG, ILF2, ILF3, ILK, IMMT, IMPA1, IMPDH1, IMPDH2, INCENP, INF2, INPPL1, INTS2, IPO4, IPO5, IPO7, IPO9, IQGAP1, IQGAP2, IQGAP3, IRF2BP1, IRF2BP2, IRF2BPL, IRGQ, IRS1, ISG15, IST1, ISY1, ITGA2, ITGA3, ITGA6, ITGB1, ITGB4, ITM2B, ITPA, ITPR3, ITPRID2, IVD, JUP, KANK2, KARS1, KATNA1, KCTD12, KDM1A, KDM3B, KEAP1, KHSRP, KIF11, KIF13B, KIF14, KIF18B, KIF1C, KIF20A, KIF23, KIF2A, KIF2C, KIF5B, KIFBP, KIFC1, KLC1, KLC2, KNTC1, KPNA1, KPNA2, KPNA3, KPNA4, KPNA6, KPNB1, KRI1, KRR1, KTN1, KYAT3, LACTB, LACTB2, LAMB3, LANCL2, LAP3, LARP1, LARP4, LARP4B, LARP7, LARS1, LARS2, LAS1L, LASP1, LBR, LCLAT1, LCP1, LDHA, LDHB, LETM1, LGALS1, LGALS3, LGALS3BP, LGALS8, LIG1, LIG3, LIMA1, LIMCH1, LLGL1, LMAN2, LMF2, LMNA, LMNB1, LMNB2, LMO7, LNPEP, LONP1, LPCAT1, LPCAT3, LPP, LRBA, LRCH3, LRP1, LRPPRC, LRRC40, LRRC47, LRRC57, LRRC59, LRRFIP1, LSM12, LSM14A, LSM14B, LSM2, LSM4, LSM6, LTA4H, LUC7L, LUC7L2, LUC7L3, LUZP1, LYAR, LYPLA1, LYPLA2, LYZ, M6PR, MACF1, MACROH2A1, MAD2L1, MAGED2, MAN2A1, MAOA, MAP1B, MAP1S, MAP2K1, MAP2K2, MAP4, MAP4K5, MAP7D3, MAPK1, MAPK14, MAPK3, MAPRE1, MARCKS, MARK2, MAT2A, MAT2B, MATR3, MAVS, MBOAT7, MCCC1, MCM2, MCM3, MCM4, MCM5, MCM6, MCM7, MCMBP, MCTS1, MDH1, MDH2, ME2, MEAK7, MED17, MEPCE, MET, METAP2, MGST1, MIA3, MICAL2, MIF, MKI67, MLEC, MMP14, MMS19, MMUT, MOCS2, MOGS, MON2, MORF4L2, MPDZ, MPRIP, MPST, MRPL11, MRPL12, MRPL15, MRPL19, MRPL34, MRPL35, MRPL38, MRPL43, MRPL44, MRPL45, MRPL53, MRPL58, MRPS2, MRPS23, MRPS27, MRPS34, MRPS5, MRPS9, MSH2, MSH3, MSH6, MSN, MT-CO2, MTA1, MTA2, MTCH1, MTCH2, MTCL1, MTCL2, MTHFD1, MTHFD1L, MTIF2, MTMR1, MTPAP, MTPN, MTR, MTREX, MTX2, MVB12A, MVK, MVP, MYADM, MYBBP1A, MYG1, MYH10, MYH14, MYH9, MYL6, MYO18A, MYO1A, MYO1B, MYO1C, MYO1E, MYO6, MYO9B, MYOF, NAA15, NAA16, NAA20, NAA25, NAA30, NAA50, NAE1, NAMPT, NANS, NAP1L1, NAP1L4, NAPA, NAPG, NARS1, NASP, NAT10, NAV1, NAXE, NBAS, NCAPD2, NCAPG, NCAPH, NCBP1, NCBP2, NCDN, NCEH1, NCKAP1, NCOA5, NCOR2, NDC1, NDC80, NDRG1, NDUFA2, NDUFA5, NDUFA7, NDUFA9, NDUFS1, NDUFS2, NDUFV1, NDUFV2, NEDD1, NEDD4L, NEK7, NEK9, NELFA, NELFB, NEMF, NES, NFIC, NFKB2, NHERF1, NHERF2, NHLRC2, NHP2, NIBAN1, NIBAN2, NIF3L1, NIFK, NIT2, NKRF, NLN, NME1, NME2, NMI, NMT1, NNMT, NNT, NOA1, NOC2L, NOL10, NOL11, NOL6, NOLC1, NONO, NOP2, NOP56, NOP58, NOSIP, NOTCH2, NPAT, NPC1, NPEPPS, NPLOC4, NPM1, NR3C1, NRBP1, NRDC, NRGN, NSDHL, NSF, NSUN2, NT5DC1, NT5E, NUB1, NUCLEOLIN, NUDC, NUDCD1, NUDCD2, NUDT21, NUDT5, NUF2, NUFIP2, NUMA1, NUMB, NUP107, NUP133, NUP153, NUP155, NUP160, NUP188, NUP205, NUP214, NUP37, NUP50, NUP62, NUP85, NUP88, NUP93, NUP98, NUSAP1, NUTF2, NVL, NXF1, OAT, OCIAD2, OGA, OGDH, OGFR, OGT, OLA1, OPA1, OPTN, OSBP, OSBPL10, OSBPL3, OSBPL8, OSBPL9, OSGEP, OSTC, OTUB1, OXA1L, OXCT1, OXSR1, P3H1, P4HA1, P4HB, PA2G4, PABPC4, PACS1, PACSIN2, PAF1, PAFAH1B1, PAFAH1B2, PAFAH1B3, PAICS, PAIP1, PAK2, PAK4, PALLD, PALM2AKAP2, PANK4, PAPOLA, PAPSS1, PAPSS2, PARK7, PARP1, PARP4, PARVA, PATL1, PAWR, PAXX, PBDC1, PBK, PBRM1, PC, PCBD2, PCBP1, PCBP2, PCBP3, PCCA, PCK2, PCMT1, PCNA, PCYOX1, PCYT2, PDCD11, PDCD6IP, PDE12, PDHA1, PDHB, PDHX, PDIA3, PDIA4, PDIA6, PDLIM1, PDLIM5, PDLIM7, PDS5A, PDS5B, PEBP1, PELO, PEPD, PES1, PEX19, PFAS, PFDN2, PFDN5, PFKL, PFKM, PFKP, PFN1, PGD, PGK1, PGLS, PGM1, PGM2, PGM3, PGP, PGRMC1, PGRMC2, PHB1, PHC2, PHF3, PHGDH, PHLDA1, PHLDA2, PHLDB2, PHYHD1, PI4K2A, PI4KB, PICALM, PIGT, PIH1D1, PIK3C3, PIK3R4, PITRM1, PKM, PKN1, PKN2, PKP2, PLAA, PLAT, PLAU, PLCB3, PLCG1, PLEC, PLEKHA5, PLIN3, PLK1, PLOD1, PLOD2, PLOD3, PLRG1, PLS1, PLS3, PLXNB2, PML, PMM2, PMPCA, PMPCB, PMVK, PNKP, PNN, PNO1, PNPLA6, PNPT1, POGLUT3, POGZ, POLD1, POLD2, POLR1A, POLR1C, POLR1G, POLR2A, POLR2B, POLR2G, POP1, POR, PPA1, PPA2, PPAN, PPAT, PPFIA1, PPFIBP1, PPIA, PPIB, PPID, PPIG, PPIH, PPIP5K2, PPM1A, PPM1B, PPM1G, PPME1, PPP1CA, PPP1CB, PPP1CC, PPP1R12A, PPP1R18, PPP1R8, PPP2R1A, PPP2R2A, PPP2R5D, PPP2R5E, PPP4C, PPP4R1, PPP4R3A, PPP5C, PPP6C, PPP6R1, PPP6R3, PPWD1, PQBP1, PRAF2, PRC1, PRDX1, PRDX2, PRDX3, PRDX4, PRDX5, PRDX6, PREP, PRKAA1, PRKAG1, PRKAR1A, PRKAR2A, PRKCA, PRKCI, PRKCSH, PRKDC, PRMT1, PRMT5, PROSER2, PRP4K, PRPF19, PRPF3, PRPF31, PRPF38A, PRPF38B, PRPF4, PRPF40A, PRPF6, PRPF8, PRPS1, PRPS2, PRRC1, PRRC2A, PRRC2C, PSAT1, PSIP1, PSMA1, PSMA2, PSMA3, PSMA4, PSMA5, PSMA6, PSMA7, PSMB1, PSMB2, PSMB3, PSMB4, PSMB5, PSMB6, PSMB7, PSMC1, PSMC2, PSMC3, PSMC4, PSMC5, PSMC6, PSMD1, PSMD10, PSMD11, PSMD12, PSMD13, PSMD14, PSMD2, PSMD3, PSMD5, PSMD6, PSMD7, PSMD8, PSMD9, PSME1, PSME2, PSME3, PSME4, PSMG1, PSPC1, PSPH, PTBP1, PTBP3, PTCD3, PTER, PTGES3, PTK2, PTK7, PTPN1, PTPN11, PTPN12, PTPN14, PTPN23, PUF60, PUM3, PURA, PURB, PUS7, PWP2, PXN, PYCR1, PYCR2, PYGB, PYGL, QRICH1, QTRT1, RAB10, RAB13, RAB14, RAB18, RAB1A, RAB2A, RAB35, RAB3GAP1, RAB3GAP2, RAB5A, RAB5C, RAB7A, RAB8A, RAB9A, RABGAP1, RABGGTA, RABGGTB, RABL3, RAC2, RACK1, RAD21, RAD23A, RAD23B, RAD50, RAF1, RAI14, RALA, RALBP1, RALY, RAN, RANBP1, RANBP2, RANBP9, RANGAP1, RAP1B, RAP1GDS1, RAP2C, RAPH1, RARS1, RASA1, RB1, RBBP4, RBBP7, RBM12, RBM14, RBM15, RBM19, RBM25, RBM26, RBM28, RBM34, RBM39, RBM6, RBMS2, RBMXL1, RBPJ, RCC1, RCC2, RCOR1, RDH11, RDH14, RDX, RECQL, REEP5, RELA, REPS1, REXO2, RFC1, RFC2, RFC3, RFC4, RFC5, RFTN1, RHOA, RHOC, RHOG, RIC8A, RIGI, RIN1, RIN2, RIOX1, RIPK1, RMDN3, RNF214, RNF40, RNH1, RNPEP, RNPS1, RO60, ROCK1, ROCK2, RPA1, RPA2, RPA3, RPAP3, RPL10A, RPL11, RPL12, RPL13, RPL13A, RPL14, RPL15, RPL17, RPL18, RPL18A, RPL19, RPL21, RPL22, RPL23, RPL23A, RPL24, RPL27, RPL27A, RPL28, RPL29, RPL3, RPL30, RPL31, RPL32, RPL34, RPL35, RPL35A, RPL36, RPL36A, RPL37, RPL38, RPL4, RPL5, RPL6, RPL7, RPL7A, RPL7L1, RPL8, RPL9, RPLP2, RPN1, RPRD1B, RPRD2, RPS11, RPS12, RPS13, RPS14, RPS15A, RPS16, RPS17, RPS2, RPS20, RPS21, RPS23, RPS24, RPS25, RPS27, RPS28, RPS3, RPS3A, RPS4X, RPS5, RPS6, RPS6KA1, RPS6KA4, RPS8, RPS9, RPSA, RPTOR, RRAS, RRBP1, RRM1, RRM2, RRP1, RRP12, RRP15, RRP1B, RRS1, RSF1, RSL1D1, RSRC1, RSRC2, RTCA, RTCB, RTF1, RTF2, RTN4, RTRAF, RUFY1, RUVBL1, RUVBL2, S100A10, S100A11, S100A16, S100A2, S100A4, S100A6, SAAL1, SACM1L, SACS, SAFB, SAFB2, SAMD9, SAMHD1, SAMM50, SAP18, SAP30BP, SAR1A, SARNP, SART1, SART3, SBDS, SCAF1, SCAF11, SCARB2, SCCPDH, SCFD1, SCP2, SCPEP1, SCRIB, SCRN1, SCYL1, SDAD1, SDHA, SDHB, SEC13, SEC16A, SEC22B, SEC23A, SEC23B, SEC23IP, SEC24A, SEC24B, SEC24C, SEC31A, SEC61A1, SEC61B, SEC63, SEH1L, SEPHS1, SEPTIN7, SEPTIN9, SERBP1, SERPINB1, SERPINB6, SERPINB8, SERPINB9, SERPINE1, SERPINH1, SF1, SF3A1, SF3A3, SF3B1, SF3B2, SF3B3, SFN, SFPQ, SFXN1, SFXN3, SGTA, SH3BGRL3, SH3BP4, SH3GL1, SH3GLB1, SH3GLB2, SH3KBP1, SHMT2, SIN3A, SIPA1L3, SKP1, SLAIN2, SLC16A3, SLC1A5, SLC20A1, SLC25A1, SLC25A11, SLC25A13, SLC25A24, SLC25A3, SLC25A4, SLC25A5, SLC25A6, SLC27A4, SLC29A1, SLC2A1, SLC35A4, SLC35B2, SLC38A1, SLC3A2, SLC4A1AP, SLC75A1, SLC7A1, SLC7A5, SLK, SLTM, SMARCA1, SMARCA4, SMARCA5, SMARCC2, SMARCE1, SMC1A, SMC2, SMC3, SMC4, SMCHD1, SMG6, SMN1, SMNDC1, SMPD4, SMS, SMTN, SMU1, SMURF2, SNAP23, SND1, SNRNP200, SNRNP27, SNRNP40, SNRNP70, SNRPC, SNRPD2, SNRPD3, SNRPE, SNRPF, SNU13, SNX1, SNX12, SNX3, SNX5, SNX6, SNX9, SOAT1, SOD2, SON, SORD, SP100, SPAG5, SPART, SPATS2L, SPECC1, SPECC1L, SPR, SPRYD4, SPTAN1, SPTBN1, SPTLC1, SPTLC2, SQOR, SQSTM1, SRBD1, SREK1, SRI, SRM, SRP14, SRP54, SRP68, SRP72, SRPK1, SRPRA, SRPRB, SRRM1, SRRM2, SRRT, SRSF1, SRSF11, SRSF3, SRSF5, SRSF6, SRSF7, SRSF9, SSB, SSH1, SSRP1, STAM, STAT1, STAT3, STAT6, STAU1, STIP1, STK10, STK24, STK26, STK38, STK38L, STOML2, STRAP, STRBP, STRN, STRN3, STRN4, STT3A, STT3B, STX12, STX7, STXBP3, SUB1, SUCLA2, SUCLG1, SUCLG2, SUGP1, SUGT1, SUN1, SUPT16H, SUPT5H, SUPT6H, SURF4, SURF6, SUZ12, SVIL, SYAP1, SYMPK, SYNCRIP, SYNE1, SYNGR2, SYNRG, TACC1, TACC3, TAGLN, TAGLN2, TALDO1, TAOK3, TARDBP, TARS1, TAX1BP1, TBC1D17, TBC1D2, TBC1D23, TBC1D4, TBC1D9B, TBCA, TBCB, TBCC, TBCD, TBCE, TBL2, TBL3, TCAF1, TCERG1, TCOF1, TCP1, TECR, TES, TEX10, TEX264, TFG, TFRC, TGM2, THOC1, THOC2, THOP1, THRAP3, THYN1, TIMCC, TIMM44, TIMM50, TIMP3, TIPRL, TJP2, TK1, TKT, TLN1, TM9SF3, TMCO1, TMED10, TMED7, TMEM214, TMEM263, TMEM33, TMOD3, TMPO, TMTC3, TMX1, TNPO1, TNPO2, TNPO3, TNS3, TOE1, TOM1L1, TOM1L2, TOMM34, TOMM40, TOMM70, TOP1, TOP2A, TOP2B, TOPBP1, TOR1AIP1, TOR1AIP2, TP53, TP53BP1, TP53I3, TPD52L2, TPI1, TPP2, TPR, TPT1, TPX2, TRA2A, TRA2B, TRAP1, TRIM25, TRIM26, TRIM28, TRIM33, TRIOBP, TRIP10, TRIP11, TRIP12, TRIP13, TRIR, TRMT10C, TRMT1L, TSG101, TSLIG3A, TSN, TSPO, TSR1, TTC1, TTC27, TTC38, TTI1, TTLL12, TUBA1B, TUBA1C, TUBA4A, TUBAL3, TUBB, TUBB3, TUBB4A, TUBB4B, TUBB6, TUFM, TWF1, TWF2, TXLNA, TXLNG, TXN, TXNDC17, TXNDC5, TXNL1, TXNRD1, TXNRD2, U2AF2, U2SURP, UACA, UAP1, UAP1L1, UBA1, UBA2, UBA3, UBA6, UBAP2, UBAP2L, UBASH3B, UBE2D3, UBE2E1, UBE2I, UBE2K, UBE2L3, UBE2L6, UBE2M, UBE2O, UBE2T, UBE2V1, UBE2V2, UBE3A, UBE3C, UBE4A, UBL4A, UBLCP1, UBR2, UBR4, UBR7, UBXN4, UCHL3, UCHL5, UFC1, UFD1, UFL1, UGDH, UGGT1, UGP2, UMPS, UNC13D, UNC45A, UPF1, UQCRC1, UQCRC2, UQCRQ, UROD, USO1, USP10, USP11, USP14, USP15, USP19, USP24, USP39, USP47, USP48, USP5, USP7, UTP14A, UTP15, UTP18, UTP20, UTRN, VAC14, VAPA, VAPB, VARS1, VASP, VAT1, VAV2, VBP1, VCL, VCP, VCPIP1, VDAC1, VDAC2, VDAC3, VIM, VPS26A, VPS28, VPS29, VPS33B, VPS35, VPS4B, VPS53, VRK1, WAPL, WARS1, WASL, WDHD1, WDR1, WDR11, WDR12, WDR26, WDR3, WDR36, WDR43, WDR46, WDR6, WDR62, WDR77, WFS1, WIPI2, WIZ, WNK1, WRNIP1, XPNPEP1, XPO1, XPO5, XPO6, XPO7, XPOT, XRCC1, XRCC5, XRCC6, XRN2, YAP1, YARS1, YBX1, YKT6, YLPM1, YTHDC1, YTHDC2, YTHDF2, YWHAB, YWHAE, YWHAG, YWHAH, YWHAQ, YWHAZ, ZC3H14, ZC3H15, ZC3H4, ZC3HAV1, ZC3HC1, ZFR, ZFYVE16, ZG16B, ZMPSTE24, ZNF185, ZNF207, ZNF512, ZNF598, ZNF638, ZPR1, ZRANB2, ZW10, ZYX
Column: 41598_2019_43154_MOESM4_ESM.xlsx-Summary-Gene_names; 41598_2019_43154_MOESM4_ESM.xlsx-Full_Output-Gene_names
Caption: global changes to the cellular ADP-ribosylome upon PARP inhibitor treatment (Fig. 4). We treated MDA-MB-2**3**  Supplementary Dataset File 3

Paper: PMC6491589 (part 2 of 2)
